Gene lists read by software from the paper's tables and supplementary files (Rummagene). Names were converted to human gene symbols, whatever the organism studied; row order is not kept.

Genes (1806): MRPS22, CD163, RAB5C, DNAJC11, GOT2, DLG3, CSNK1D, SIRPA, KIF21A, ARPC5, ADNP, SCFD2, FTL, CYC1, PCMTD1, HPGDS, MRPS7, GFPT1, CSTF1, FNBP1L, ARPC5L, TMEM131, CCSAP, EVI2A, UNC5B, ATXN2, VPS50, BCCIP, LSR, LMTK1, TAF6L, TUBB4A, SIRT1, DVL3, DIP2B, GOLM1, RNF14, DDC, CHGB, C1QBP, CKB, ABRACL, GAN, NUBP1, CDC42, BSG, SNAP47, CAMK1, TICAM1, YWHAZ, ABCB8, CEP170, LDHB, PRSS3, NARS2, ANO8, MITD1, FKBP1A, CSRP1, ASIC2, SELENOS, PPP1R13B, TMCC3, CDH12, CEP41, ATP9B, BCL2L1, KIF5B, IFT80, PLEK, TBC1D4, CLINT1, ABL2, LMNB2, CNTNAP4, BRI3BP, RNF141, HUWE1, CAPZA2, TMA16, MATN4, EIF4B, GPSM2, KCND1, ELFN2, SCAMP3, RPS6, PDF, RHOT2, BTAF1, SLC4A10, ESYT2, PPFIA3, TSEN15, PDCD5, SLC37A4, RELA, PACSIN3, ARHGAP5, TMEM94, CCDC85C, PCDHGA1, PPIL4, DOCK9, ANXA7, REEP2, ATP1A2, SYBU, DCAF1, GOLGA7, FRMD4A, PLPPR3, SIRT3, PPFIA2, DGKB, ZMAT2, SPTB, ESCO1, ARID2, KPNA4, PPP1R1A, TNC, PPP1R14C, CPSF1, SLTM, TENM4, BAALC, ABTB2, PSMC6, MECP2, SYNCRIP, PPP1R21, RCC1, PAN3, EVI5L, BMPR1A, NIPBL, GSK3A, XRCC5, SZT2, EFNB1, ADGRL2, RANBP9, OGDH, CALM2, CCDC43, LNPK, RIMS3, PJA1, TLCD3B, TRIP11, OBSL1, NFKB2, USP5, SCN2A, ECH1, AAMDC, LUC7L, RGS8, IRF2BP2, IFT81, GSG1L, DYNC1I2, WFS1, CEP112, PRNP, ZC3H14, LUZP1, SMARCE1, MTX3, CYB5B, DHTKD1, DNAJB2, ARFGAP2, SLC6A13, NSFL1C, VDAC2, CRABP1, N4BP1, LRRC14, TBL3, ELMO2, NDUFS2, LMBRD2, CHURC1, NDUFS1, CTDP1, OXR1, GOLGA2, SCRIB, IPO9, ELAVL1, MRPL21, WIPF3, NFKBIB, BCAR3, EPM2AIP1, EXOC2, VPS28, LRRC75A, TTLL7, KCNMB4, SNRNP200, TTL, OPTN, RDH14, CTDNEP1, SIPA1L2, SLC6A9, SRP54, ARHGDIA, RNF126, IGHMBP2, PLXNA1, ATP6V1A, DCTPP1, STXBP5L, CGGBP1, FAM162A, SQOR, KIF1A, EEF1B2, PIN1, ZCCHC7, ME2, HTRA2, FDX2, SLC3A2, STXBP5, TMEM35A, SCRN1, SLC35A3, CAMTA1, HINT2, RTN4, MAD1L1, ATP6V1G1, CYRIA, MCC, LONP2, NAP1L1, NAA10, KLHDC7A, CRTC1, SHROOM1, RAP1B, GRIK2, ANXA11, ADO, IQSEC2, WBP2, TMEM132A, RNH1, PLEKHA7, TBCC, NAP1L4, AP1S2, SSR3, DHODH, SEMA4G, TENM3, PMM1, PLAA, FRMD8, FBXO3, BCL2L13, ANKIB1, MCTS2, OLFM1, ATP6V1G2, NFASC, PCNP, KRAS, GJB6, MAPT, AKAP7, UBXN6, YEATS4, HSP90AB1, CLIP1, TLNRD1, PPP1R12C, CCDC28B, TRAPPC8, CACYBP, L1TD1, PLPPR4, TPR, NRXN3, PHLDB1, TBCA, NUMA1, CADM4, NAE1, PHKG2, PEX19, CNTNAP1, KRT222, FOXRED2, AKAP8L, HSPA1L, RBM12, CTU1, CDH13, EML6, GTF3C1, HNRNPUL2, PEX1, LMAN2, LRRC8D, GDAP1L1, HDAC1, CADPS, DDX6, PIK3CD, RELL1, YES1, BCAM, RAE1, FBXL17, RPTOR, MAG, SLC25A32, PLA2G4E, ICA1L, LAMA5, NRG1, RABL6, CD82, NDUFV2, COPZ1, NDUFB10, CARS1, CRMP1, APEH, RALB, YLPM1, MIMS2, EPHA6, TMEM121B, OPALIN, SLC2A13, VAMP3, SEPTIN8, RHOG, ARFIP2, MLC1, SCG2, MUL1, GNG8, SLC8A1, SUGP1, NICN1, HDAC8, RPS5, TATDN1, ARF4, MICU3, UROS, VPS36, HSPH1, TMED3, RIOX2, TIMM8B, PLCL1, UBA1, CRBN, PDYN, GAP43, CFAP52, KCND2, NEFH, GIT1, THTPA, UBE2Z, SVIL, PELI1, SNX30, NDUFB5, AP3B2, ICA1, PSMA2, SPECC1L, RNPC3, DTD1, KIF16B, STX6, CACNA1A, BAG5, XXYLT1, SMIM20, ANKLE2, CLTB, SPTBN4, SV2B, ADD1, YARS2, SNX15, EPB41, TMEM160, MCTS1, SIRT2, RAB8B, COPS7A, SETD2, LMO7, ARHGEF25, GRAMD2B, PDE4A, GRIPAP1, PPP4C, TDRKH, PEX6, MEF2C, KLC3, PLCG1, COX4I2, RAB27B, PCDH7, ACBD3, UCK1, FBXW8, UQCRFS1, MXRA8, MBP, HBS1L, MIA3, DUSP23, ANO4, GPSM1, SOS1, MVB12B, TUBB3, KTN1, BLVRA, SNX16, FAM219A, PDE2A, HINT3, FGFR1, P4HA2, ZC3H4, PKM, DDR1, MOCS3, MPP2, MACROH2A2, PAXBP1, SLC43A2, BSN, STARD10, CAMKV, PDIA6, MRPS18B, PSMD9, PCDH10, TFAM, GATD3, HSD17B8, TRMT112, AGPAT4, ANKMY1, PRPF6, TENM1, NAGK, LYNX1, TWF1, CDH11, BICD2, LRBA, PTPN2, LRRFIP2, PPP1R12A, TRMT1, DCHS2, MCOLN1, RPL3, PTPN5, TAPT1, LEMD2, SMG8, PTMA, TMED9, HIVEP2, PPP3R1, LMAN1, DPYSL5, GPC6, PSMB2, PVR, TMEM109, SLC27A4, PSME3IP1, SNX7, RAB22A, RBFOX1, TMX1, CNTN2, RPN2, SRSF10, LRP11, DHFR, DNER, ATG101, FAM185A, CYTH3, FNTA, ADCY2, EPPK1, ATXN2L, SCAF11, MRPL53, PCDH9, IGSF21, PRKAB1, FBF1, AARS1, ATIC, RGL2, TBR1, EEF1AKMT1, NCOR2, TARBP2, ISCA2, CCDC6, MIA2, TRHDE, ADIPOR1, OTUB1, ACAD11, SNCB, FLOT2, CHAT, CHRM1, PI4KA, JUND, PPP1R1B, TTC21B, PIGS, BBS4, MYCBP2, CDKN1B, TRIM28, GNAI3, PDK3, MBOAT7, LIMCH1, DNAJC16, COMMD5, SELENOF, GNG3, GNG2, WASF1, AK4, PSMD5, GPAA1, EED, UBFD1, POLD2, SH2D3C, TXNDC15, RPS28, FKBP1B, IP6K1, SPRED2, FGF13, JAM2, MCU, RANBP1, SLC30A9, PPP3CA, MCCC1, PRODH, ANKRD34A, BTRC, COQ3, SEMA6D, ABI2, ECSIT, ANXA8, XIAP, PARK7, BIRC6, PSMD4, ARMC6, FASTKD5, SNPH, PACSIN2, GAA, FGD1, MAT2A, COX20, ARHGEF2, NCAM2, TPT1, SCRN3, SKP1, ANXA1, IREB2, FAT4, AXL, ZBED5, PCDHGA3, CNTN1, CLDND1, SEC24B, BECN1, PREB, MAP2, EEF1AKMT2, TMEM266, MSRA, MAN1C1, TIPE3, VPS13B, WDR37, MDGA1, COA3, TWF2, DAD1, SPRED3, NUDT2, NUP62, GCN1, GFER, SF3B4, GPCPD1, SLK, PJA2, PCDHGC5, TBCB, GAS7, SEPTIN3, NEU3, FXR2, PRXL2B, ASAP1, NEBL, XPR1, POP1, SH3GL3, ZMYND11, RNF11, UPRT, USP20, FH, GRB7, EFNB3, SPAG9, MTHFD1, CIBAR1, CUL3, MAP1B, PIP5K1B, PCDHGA12, RTCA, PIN4, SFXN1, OTULIN, TRAF3, ZNF574, RPL7A, PSMA5, CDS2, CHORDC1, RIMS2, COX7A2L, SFXN5, DPF2, ATP5MF, SLC5A5, ACVR1B, DOCK7, PFDN4, HIBADH, SLC7A11, UPF3B, BAZ1B, VPS8, NOTCH1, SPEG, PFDN2, USE1, ALAS1, DHX57, VBP1, ROCK2, CYSTM1, EIF3B, AMPD2, SLC35B4, TUBB4B, MB, PLCB4, CTTNBP2, CNST, RPS6KA5, CRTC2, NANP, MYL6B, SNRPC, ZC3H7A, RAB21, FASN, GPRC5B, SLC6A1, HAPLN3, KPNA1, OGT, CACUL1, MYL6, GABRB2, OTUD6B, S100A10, MRPL24, RAB4B, CHMP4B, PSMC4, FYN, NECTIN1, CCNE1, APAF1, ZMYND8, KLHL7, RAD21, XYLB, PRKAR2A, FN1, IFT57, TRMT6, KIFAP3, TRPV2, ZDHHC3, ASPSCR1, ERLIN2, RIMS4, CAND2, KCNIP2, ITPA, NTRK3, ETFA, CHD4, MYO9A, NDUFA3, TECPR1, KLKB1, RCN3, ATP5IF1, GJC3, PEX5L, LARP7, EEA1, CLPTM1, ACTN1, ADGRE1, EPG5, PLEKHA5, BAG4, SYNJ1, NRP2, CCDC124, ENDOD1, HNRNPR, PRICKLE2, CASKIN1, AFTPH, HSPA12A, VTI1A, TRIO, ATPAF2, TPM4, ATL1, COMT, HSPA9, IPO7, MDGA2, ATP5F1D, UBA3, SYNGAP1, TSC22D2, COPE, CHCHD3, KLHDC2, SELENOT, FMN2, DDX19A, STUB1, CCDC50, SGCZ, PDK1, MAPK12, TACC2, GRK2, CDH18, FAF2, POM121, FMC1, MOG, AHSA1, CHCHD6, CLTA, EXOC4, DPYSL2, IGF2, MFF, GGT7, DNAJC5, ATG2B, ABHD16A, RBSN, ABCF1, NFX1, ATP1B1, BAIAP2, SEMA6B, KIF13B, SH3YL1, ATP5ME, RPL18A, SPTBN2, BCS1L, CHKA, PIP4K2B, ABCA9, S100B, GGACT, ENTPD3, COPRS, EPN1, GOLGA4, HSPA5, EPHA4, KIF3B, RBBP5, NDUFA11, HS6ST1, RPS21, TUBAL3, HIBCH, LRRC58, AP2A1, SEC22B, PPFIA4, ZNF207, SPAG7, KCNH1, NDUFA2, AGRN, ACY1, GUCY1A2, GNB1, SPIRE1, PSMC1, PTGDS, HSBP1, MINDY2, EEF1A2, DIS3L, OXSM, PRKAA2, DDHD2, DOK6, ATP2A2, SGSM2, RTCB, CEP43, ALK, WTAP, TECR, DPCD, RAB5B, SLC6A7, GTF2F1, GCNT2, WDR11, SRPK1, AGFG2, NECAB2, RPL10, DLG4, GDAP1, UBE2Q1, TMEM185B, COPS8, CD81, LAMB1, NUP214, DENND4A, PALM2AKAP2, SCO2, KIF13A, EPS8, SASH1, CADM3, NONO, TTR, SLC27A2, CPSF2, STXBP1, CPSF3, GFOD2, TRAPPC1, OSBPL11, ALDH18A1, ADAT1, DNAJB4, RCC2, KIFBP, COBLL1, ATP1B3, UROD, PALM, SMARCD1, MCCC2, TPM1, ZBTB35, MRPS26, RPL22, OPA3, PRRT3, CACNA1E, COQ5, PRRC2A, HECW1, STIP1, FYCO1, ACOT7, CSPG4, KPNA6, DDX47, HOOK2, PSMC3, FOCAD, GATAD2A, DNAJB12, ENAH, HDGF, RNF150, GDPD1, ARFGEF2, RUFY3, MYH9, MRPS16, STX1B, PDGFRB, SATB2, ZHX1, RPL5, CACNB1, PTPRT, ERICH3, BRSK2, SPEN, LANCL2, MIDEAS, OSBPL5, SET, SLC6A4, DGLUCY, CAVIN1, CPLX3, SNAP25, CCDC93, LMTK2, PPP1CA, WDR81, PEX16, CCNYL1, EIPR1, ATP2B1, ACAT1, CKAP4, PIK3R4, SERPINF1, THRAP3, PPP1CB, CBR3, SAP30L, HSPG2, SPECC1, ABHD3, CCDC28A, ATP6V1E1, DCLK3, PAG1, DDX24, ERMP1, EMD, GMDS, RTF2, USP16, IL6ST, CCDC149, PABIR1, WASF3, ABCD2, GLS2, ATP6V1D, ANXA6, HSDL2, MORN4, TMED7, GNPNAT1, TMEM132E, TOR1AIP2, SFXN3, HOOK1, WWC1, ST13, CDH22, CNKSR2, MRPL28, TNFAIP8, ERCC8, MAP1A, LBH, SUMO2, NES, NUDT21, CD34, MYO5A, YJU2, EXOSC9, GATB, AGPAT5, HYOU1, RAB2A, ABCA2, RCSD1, VCAN, SEC13, SIPA1L1, SV2A, PFDN1, B3GAT3, HSD17B4, RIT1, NUDC, OSBP, HAPLN4, ARHGEF12, NFXL1, SIRT4, CLCC1, FKBP4, CDC37, ARHGEF11, ATG4B, CUEDC2, BLOC1S4, MRPL18, GNG4, LRRC20, UBE2L3, ZFR2, KIF3A, MNAT1, PDAP1, LMNA, DNAJA3, SMC1A, ADCY5, USP13, WDR59, PSMD6, CYTH2, PSMD12, SRR, GATD1, TEX10, MRPL23, CDC42BPA, WWP1, GABRB1, MLYCD, SYVN1, DOCK6, SMG6, DDA1, GPI, ZCCHC17, KAZN, JMY, BRPF1, MAOB, STMN2, MYH10, PEX5, TIAM2, PHB1, STARD3, INTS4, BLOC1S3, EXOC6, THG1L, EIF4EBP2, CNTN4, USO1, SSH3, EIF2S2, ATP1A1, TM9SF4, SMCR8, RAPGEF2, ZNF687, RNF20, ATF2, CLNS1A, PIP5K1C, DLGAP1, YBX1, IRF2BPL, DCTN4, FAHD2A, AJM1, NTAQ1, FGD2, COQ9, CAMK2N1, CASK, ATP6V0A1, ZNG1A, FEM1B, FAIM2, SEZ6L2, PLAT, GAK, PENK, PDE8A, PPIG, SEMA4A, ERCC4, SRP68, CBLN1, PTPN4, SEC63, SSH2, BAX, SUPV3L1, PFN2, TMEM38B, PPP1R9A, VRK2, VAMP1, SERGEF, DNAJB11, RANBP3, ACTC1, SLITRK4, ZMYM3, STARD3NL, SLC41A1, LIN7A, SOD1, F2, SLC12A5, SPATA2, TENM2, ACTN3, EBAG9, FBH1, PNMA8B, ISY1, NHERF1, CACNA2D1, IPCEF1, PDE4D, ZNRF1, EMILIN1, TSPAN11, NIPA1, LACTB2, PRMT7, CHKB, CCAR2, MEA1, SLC39A12, SPG7, CAST, INMT, GPT2, PDE1B, VAT1L, CGREF1, IGF2R, ENTPD6, PCDH17, TSPYL4, CLTC, PSMD8, MTO1, FHIT, HEBP1, ICAM5, LMTK3, MIOS, LONP1, RRAGA, DMWD, SIRT5, SRGAP2, DDX39A, XPO6, CPM, GNAO1, OGFOD1, SH3GL1, PAPSS1, MT-ND2, EIF1, NUDT8, ADAM10, RIC8A, RILPL1, LRFN3, SEZ6L, EPS15L1, TOP3B, KCNAB2, DDN, SCAMP1, COBL, PCNX3, MYL9, S1PR1, TRAPPC3, CHTOP, SEMA5A, DRP2, PFAS, YWHAQ, NKAP, NTM, FLOT1, MPDZ, USP39, NOS1AP, QRSL1, CDH20, SPTBN1, RMDN3, TSG101, PHACTR1, CCDC32, CDKL5, RTN3, SLC24A2, CGNL1, SLC25A25, CKMT2, RAB15, MTG1, OPA1, SPHK2, MTCL1, HCN2, TJAP1, MTIF2, UNC13C, PCDHB14, SRRM2, COMMD1, ACCS, TOMM34, GABRA4, ABCC1, AFDN, JMJD1C, WDR48, GBA2, TMEM97, BANF1, FAM217B, RSPH1, HCFC1, HOOK3, FOLH1, RAB30, PALM3, RASGRF1, PPP4R4, HMGB1, KCTD10, SPATS2L, NDUFA1, FGB, RNF214, NOS1, VPS37C, PPP2R1A, UAP1, SEPTIN4, MAPK8IP3, TSLIG3A, OXLD1, KIFC2, DKK3, HSPA13, ACLY, CANX, WNK3, ATP1A3, NAXD, PSPH, DHRS7B, TCOF1, CCDC177, RCAN1, BEGAIN, LGI2, SMPDL3B, OSBPL3, FA2H, KLC1, LY6H, STXBP3, RIMS1, RHPN1, ILF2, SLC7A5, DNMBP, CEND1, ZC3H15, OTUD7A, SRSF7, RAB4A, EXT2, ALKBH6, TMEM201, BMPR2, IFT25, BCL7A, PFKP, LZTFL1, TTC19, PITPNB, NACAD, NOTCH2, MPI, NEXN, PKIG, TRIP10, MEGF9, TGS1, NDUFS6, DGKG, DLG2, FOXO3, PRELP, FAM20A, ARPP21, FAM169A, APPL1, WBP11, PAK6, CRYZL1, EIF5B, HMBOX1, ACHE, PHAX, NDUFA13, QTRT2, FAM171A2, MOSPD3, NYNRIN, FBXO41, DCTN1, PLCL2, TNRC6A, UBAC2, EMC4, ASAP2, PCGF6, IGFBP5, GRPEL1, DLGAP2, DHX38, TBCE, BORCS7, DOP1B, RASSF8, ALDH3A2, SDE2, JAKMIP3, RPS6KB1, ARHGAP20, CA10, OGA, DAB2IP, MTCL3, BAG6, UQCRC1, ZC3H11A, COPS7B, CACNG8, EIF1AD, GARS1, LCLAT1, RB1CC1, DPYSL3, PEX11B, UBQLN2, GMPPB, CTNNA2, RSRC2, TRIM8, PRCC, TNS3, AHNAK2, NMNAT2, MTPN, GRIA4, CC2D1A, CAP2, FAM241B, NUDT10, MRPL22, DNAJC7, PUF60, ASB1, PYROXD2, PSMB1, DCAF8, GLB1L, PPM1E, CGN, FMNL1, CSPG5, UBAP2L, SEMA6A, JPH1, EXOC1, PCCA, HEPACAM, PLPPR2, SCUBE1, PHF10, RPS18, ANKRD17, CYTH1, CNOT12, PCLO, PTPRD, EIF4A2, SMAD4, DGKH, KEAP1, PCYT1B, SCAF4, RPL13, SLC18A3, MED12L, RAB11FIP5, MMP17, NDRG1, UNC5C, ALDH6A1, TMEM229A, SOWAHA, NASP, ALCAM, VPS13C, TMEM237, FXYD7, ATP5F1B, NCCRP1, EPN2, NEMP1, DENND11, VPS37B, CAMK1D, SLC12A2, NXN, YDJC, NPTX1, BRAP, NAPB, OPHN1, WDR13, PPP1R9B, DGKZ, UBL3, CLPP, PPM1A, RIT2, RBBP9, PANK2, SARM1, KLC4, PCDH1, RCN2, RPL8, RPL36, CYGB, RAB2B, GPC5, FAM131B, HAGHL, OS9, RNF25, TRPM3, DHX34, EPS8L2, CACNA1B, TMEM163, VWA8, KIF3C, MARCHF6, RHOA, RFESD, NUP50, MAN2C1, PPP2CA, NLGN2, LBR, BCR, TXNDC16, SF3B1, GLG1, RPH3A, SPTAN1, GFM1, PSIP1, IFT54, STK11, SMC3, SCAF1, CCP110, NAV1, NEFL, NUMBL, BUB3, RBM27, TMEM205, SCN1A, IMPA1, ADCY7, PHYHIP, MFN2, APEX1, OCLN, ZDHHC8, MYO7A, ELAVL3, NPY5R, MRPL58, NDE1, SH3BGRL2, HNRNPA0, PPP6R2, GOLGB1, GGH, CWC22, PRP4K, DPP8, ACTR2, SNAP29, AGAP3, NBEAL2, MAP3K5, UCHL1, CHP1, SPATS2, ACTN2, BLTP2, ATG13, LRRC41, IBA57, KRT8, PECR, ORAI1, TXLNA, LASP1, VAMP2, CDK14, NAPA, BDH1, IGLON5, NRN1, KLHL5, NDUFB8, PHLPP1, THBS4, SRSF9, PPM1H, NUDT3, PPP2CB, SMCHD1, ARID1B, LYRM4, EIF4E, ABRAXAS2, GDI1, PGAM1, PLPBP, LRRC4, COPS3, SUCLA2, SLC31A1, DYNC1I1, EIF3G, OGDHL, BCAN, ANKRD40, AKAP5, SEPTIN7, MAGI1, DGKD, ANKZF1, CLCN5, RAB5A, RASAL2, TAOK1, SCLY, RAB6B, METTL4, TDRP, GSTP1, ATP5PB, UBE3A, ZYG11B, LRWD1, WDR24, ATP1B2, KPNA3, SMYD4, CDH9, BRSK1, NEURL4, ALDOA, VPS52, YWHAH, ACAN, CSTF2T, RELL2, SSBP1, ARIH2, NEDD8, TTC1, SLC6A5, RABEP1, SERAC1, THSD7A, ADD2, SRA1, RCBTB1, PALS1, AGO1, IGSF9B, MBLAC2, RAB34, HSD17B10, OSBPL1A, CCDC174, INPP4A, CCDC136, KDM3B, UQCRC2, ITFG2, RANBP10, TNR, ILF3, BBS2, CDC26, HNRNPA3, ADGRL3, FECH, ZFYVE19, RAP1A, GSTCD, COX6B1, ARIH1, DOK5, BCAR1, TIMM29, SNCG, CANT1, TPPP, DBNL, SLC8A2, ANAPC5, NGDN, MRPS30, TTC8, MRPS14, TTC9B, CHMP6, SPARC, SCYL2, C12orf57, SMIM13, MT-ND3, THOC5, ATP5PD, NHSL2, PTPMT1, RNF31, CYP51A1, ADCY9, SOWAHC, STMN4, CDC42EP1, SRGAP3, EPB41L2, FLCN, PCK2, NMNAT3, IGSF8, SENP6, EPHB1, ENO3, BRMS1L, EHD3, PRKAR1B, NDEL1, TRIM35, JAGN1, SCD5, VCPIP1, ATG14, IVD, DCC, AQR, FBXO38, SYNPO2, SLC17A6, COX4I1, LINGO3, ARPC2, TXN, ANKRD27, POLR2H, CDKN2C, RGS19, ACTR3B, ANK1, CAD, GART, TXNL4A, ZNF365, DNAJB14, LAMB2, EEF1A1, PAK1, PANX1, CLPB, DMD, PCDH8, RNF181, STOML2, SGSM3, GPRIN1, PTP4A1, BMERB1, MYL12B, STX12, QSOX2, PID1, NUMB, MAPDA, ILKAP, VGF, YWHAB, VAPB, PCSK1N, GSPT2, PRUNE2, DLST, PLPP7, PTPN23, ACYP1, PEA15, ABCA5, UNC13A, TCEA1, GSTK1, CNIH4, CBR1, SELENOO, SYNE1, LRRC7, CUL1, HERC2, ATP5F1E, INA, ATE1, BNIP3, MAGI3, GSK3B, MLF2, SDHA, CHMP2B, PPP2R2A, FXR1, USP25, HIP1R, BUD13, STXBP6, SLC32A1, WDFY2, MRI1, PRPF3, ACTR1A, GPC1, CTTNBP2NL, DOCK11
Column: ADVS-12-2409318-s002.xlsb-TableS22-Unnamed_6

Genes (52): KIRREL3, KBTBD2, EIF6, DCTN6, PSMB4, KCNJ9, RNPS1, SAR1B, TCERG1, NUP54, ASIC4, DCAF7, FTH1, TIMM23, NADK, UBE2H, GRB2, ERICH5, TMOD2, FBXO11, CCDC51, SREK1, FITM2, MRPL47, SLC25A35, ANKRD50, PTPA, PAM16, TTC17, HMOX2, ISCU, AP5M1, RHOQ, UBXN7, GLYR1, PFDN5, CDH5, COG6, NUP188, MAP2K2, MCEE, NUDT16, CCDC47, CNOT2, LSM12, ANP32A, PLS3, VTA1, UQCRB, SF3A2, NAP1L5, PLEKHA6
Column: ADVS-12-2409318-s002.xlsb-TableS22-Unnamed_7

Genes (43): WDR41, ATRNL1, NT5DC3, HDLBP, MRPS23, DPH5, HSCB, PECAM1, ABCF3, JCAD, CORO6, CNP, CIAPIN1, DDX3X, PCNT, BCAP31, EEF1G, OMA1, KCNJ10, PRMT2, FBLN1, STAT5B, HAPLN2, GAS2L1, STEAP3, ACOT11, MCF2L, DOCK5, TAB1, EXD2, TMEM120A, GTF2H2, NDUFA8, NUDT12, DGKE, NECTIN2, RAB9B, SYN3, WDFY1, EXOSC10, COMMD4, MRPL17, KANK3
Column: ADVS-12-2409318-s002.xlsb-TableS22-Unnamed_8

Genes (145): TIMM50, LRRFIP1, DDRGK1, DNAJC30, TRIM65, RNGTT, FAM114A2, AASDHPPT, RPP30, GAD1, SLC17A7, PHACTR2, MIB2, CYB5R4, PURB, MTERF2, FBXO25, TACO1, LAMP5, MAN1A1, FKBPL, EPHA5, TIMM10, EIF4H, XAB2, CBL, KCND3, PAM, GABARAPL2, DCAKD, SGTB, TBC1D22B, BCAT1, EXOG, GALK2, EXOSC5, PIK3AP1, RBMS3, PPA2, LUZP2, FGFR1OP2, TRPC4AP, NDUFS4, OSBP2, PLSCR3, AMFR, DLG1, KIF1B, HNRNPH3, CORO7, EPB41L3, CPOX, RPL38, TUBG2, KCNC3, ASB3, UBL4A, DPYSL4, STX17, HNRNPA2B1, PREPL, DNAJB5, TRMT5, TXN2, PAK3, NEK4, NCK2, KMT2D, CNOT3, LRRC4B, GLRX5, KCNJ11, PPP6R3, VIP, CHSY3, BCL11B, NDUFB7, SLC25A31, COX7A2, SMARCA2, PHLPP2, WDR5, POLR2E, PTPRN, FSCN1, KLHL22, COMMD3, PPP6R1, ASIC1, UBE2D1, PDHA1, MAP6D1, PPEF2, PON2, RBM4B, PFKFB2, RNF19B, TIAL1, KCTD14, RIOK3, HINT1, SPRYD3, EMC2, STMN1, KGD4, APC, SARS2, SEMA4D, UBE2D3, DMAC2, RCE1, TMEM126B, CRYZ, AIMP1, ACBD6, CCNL1, TMEM214, DAB1, PPP1CC, RTKN, MOB4, ZCCHC14, OXA1L, CA3, SLC9A6, CPEB2, RANGRF, RBM33, PNCK, HNRNPH1, TTYH1, R3HDM2, KDSR, NEU2, C2CD2, ACP6, PTGES3, SNX27, GNAL, PKP2, ANO3, NGLY1, IFT46, TRAPPC13, SLC45A1
Column: ADVS-12-2409318-s002.xlsb-TableS22-Unnamed_9

Genes (456): SPOCK2, NCKAP1L, EIF3C, LPCAT3, IFI35, RBM8A, NCF4, TBL2, MYO1D, DTNA, SGPL1, PLS1, NIBAN1, RBFOX3, SEMA4C, MAD2L1BP, FERMT3, CLCN6, VAMP7, MRC2, SKAP2, NUDT15, TDRD7, PARP3, IFT172, SF3A3, RAB3GAP1, DPP7, RBM26, TRIM46, DOCK2, RIDA, COG5, THBS1, PNPLA7, FABP7, DNAJC9, SUOX, COTL1, CSF1R, HGF, CLIC1, SSNA1, CSK, PACS2, ESYT1, ANKRD13A, SQSTM1, MGLL, FRZB, DHRS1, H1-1, MYDGF, MAPKAPK2, RASAL3, GUSB, RAB13, CHN2, EIF2AK2, PPT1, SPOCK3, CD180, FLNB, PADI2, IRF3, SORD, SCRN2, MRPL2, CPNE1, UTRN, STX4, VCP, PLA2G7, ITPRID2, WASHC5, ITGB2, TPP1, STX7, PTPRC, MPEG1, OAT, CTSD, NPM1, QARS1, RPS2, SPNS1, BAG3, PLXNB2, FYB1, EMG1, OTUD7B, CERT1, CTSB, CYP46A1, VSIR, PDCD6IP, TRUB2, GRSF1, ATG9A, DAZAP1, ASPH, SLC44A2, CLU, NECAP2, NAT1, PBDC1, CD84, RAB33A, PTDSS1, NMRAL1, ANXA4, EPB41L1, MTRES1, PLXNB1, PEPD, DNAJB13, TGM2, TCIRG1, SNTB1, ACADS, PSAT1, ITPKB, ABHD5, SBDS, ABI3, ACADL, S100A16, HVCN1, MPST, MMAA, ERP44, ARL11, ATRN, CHIC1, SEC61A1, RPL10A, VPS26B, LMCD1, CXCL12, SDF2L1, SNX3, PARP1, UQCC3, A2M, SNX1, ECI1, TSNAX, AEBP1, GATM, TMED10, DHX30, ARHGEF6, CORO1A, CTSS, ANXA2, TSN, RRP12, SEPHS1, RAB32, SIGLEC1, PXN, CPN1, CRYAB, FLNC, PKN1, ZDHHC20, CTSH, GOSR1, MVP, PLCG2, CELF4, ALDH1L1, HMGCS1, USP10, HUS1, PTPN6, PLEKHD1, SULF2, WASF2, NAA15, SEC14L2, SARNP, ACTBL2, SHMT1, MSN, NPC2, PHACTR4, JOSD2, SLC38A12, LGALS1, ITGB5, ICAM1, TPD52, RPS3, AHCYL2, ABCA1, CD9, NLN, ANXA5, POGLUT3, VWA5B1, SIRAL2, MRTO4, ADPRS, STAT3, C4B, PARS2, GNAQ, SPOCK1, GSDMD, FRMPD4, PCDHB7, LZIC, TRADD, PARP12, GPT, ERP29, DDAH1, B2M, RBM15, SRSF5, LAG3, PSME1, LGI4, SDF4, CASP1, ABCB6, BLOC1S2, PLEKHF2, SYT11, ALAD, FUCA1, KRTCAP2, NCF2, SLC36A1, GPR155, RPL37A, PLIN4, PSME2, FTSJ1, SORT1, BACE1, GLA, ABCC4, PPIL3, HP1BP3, CLSTN1, TRIM21, GLOD4, SUGCT, EIF4G1, SMOC1, HNRNPD, TSPAN14, PDIA5, ENTPD1, MYO1F, AAMP, MRPL50, RAB7B, SPG11, EFHD1, LIMA1, AKR1B10, VIM, PAFAH2, CALR, FAH, FAM177A1, BCAP29, HPS6, ARL13B, APBB1IP, FMN1, SAT2, APOE, SLC2A6, NEK7, CAPNS1, EXOSC8, GDAP2, CRLF3, TRIM25, MICAL1, RPIA, CMAS, MYO9B, SRSF2, EZR, SEC24A, ARHGAP17, MYO6, ABCF2, ASRGL1, BLOC1S1, GAB1, POFUT2, H1-4, F3, ADSS1, TMED2, CAPG, ERBIN, HNRNPAB, MGAT1, RUFY1, TOR1AIP1, MAN2B1, NCEH1, TDRD1, POLR2C, EEF2, APOD, CDK11B, PHF21A, H1-2, RNF213, CTSA, UBXN4, CFAP36, SCARB2, TBXAS1, PLIN3, TM9SF2, GPX1, VTN, CD44, VWA5A, HADHA, EPDR1, AGPAT3, CPNE3, TJP2, TP53BP2, FARP1, VPS41, HADHB, AIF1, AMPD3, ANP32E, SNX6, TEX264, HEXA, PRPSAP2, CD2BP2, SF3B3, ARPC1B, TLR2, FRYL, HEXB, CTSF, MERTK, GNGT2, B4GALNT1, SNTB2, UQCC2, CTIF, HTRA1, PLP1, LGALS3, MYO1E, ST3GAL6, GLTP, RUNDC3A, LPCAT2, EPHX2, PHYHD1, PDIA3, RAB29, PTN, CTSO, NRDC, NKRF, PTGR3, P2RX4, CLCN7, NLE1, GYG1, SNX5, CBX3, MRPL57, RPL15, PDIA4, P4HB, NEMF, NAGLU, NAPRT, MSI1, TGM1, PGGHG, APP, FCGR2B, DBI, FARSA, ADAP2, ITGA6, VIRMA, SCG3, STK10, MRPL39, LCP2, GLT1D1, MILR1, AOX1, RFTN2, PMPCB, TFRC, UBE2G2, CDC42EP4, PTGR1, EXOSC6, ITM2C, VAV1, FMO1, MAD2L1, PCDHGA5, VAMP5, C1QA, COL6A3, GM2A, SCPEP1, SRC, GFAP, PYCARD, INPP5D, TAP2, TGFBR2, ITGA7, MROH1, PRDX6, APIP, CDH7, UGP2, MDK, AK2, ASPA, TMTC3, EHD4, RSU1, GSR, PIK3CG, PARP9, DUS3L, RBP1, VPS39, DPP3, MACF1, CD14, TXNDC17, COL25A1, STAT6, ITGA5, UMPS, EWSR1, SEMA4B, RRAGC
Column: ADVS-12-2409318-s002.xlsb-TableS22-Unnamed_10

Paper: PMC12120748 (part 8 of 10)
